Paper: PMC2815043
Source: Rummagene, which extracts columns of genes from supplementary tables. Genes are given as human symbols even where the study used another organism, and not in the table's order.

Column: v1.xml-TABLE_1-Antiserum
Genes (8): GRP, SLC12A2, SLC12A4, SLC12A5, SLC12A6, SLC12A7, VIP, WNK3
